Paper: PMC11931483
Gene lists read by software from the paper's tables and supplementary files (Rummagene). Names were converted to human gene symbols, whatever the organism studied; row order is not kept.

Column: am4c20010.nxml-Table_2-formulation_code
Genes (5): ATP5PF F2 F3 F5 F7
